Paper: PMC4573618
Source: Rummagene, which extracts columns of genes from supplementary tables. Genes are given as human symbols even where the study used another organism, and not in the table's order.

Column: BMRI2015-757530.nxml--TF_name; BMRI2015-757530.nxml--Top_4000; BMRI2015-757530.nxml--Top_5000
Caption: predicted PWMs with the highest TFCV score in all 5 calculations are shown in **Table 2**  The top 10 transcription factors with the highest TFCV score in 5 selected highest TFBS candidate modelIRFIRF-2IRF-9ISGF-3IRF-1IRF-3ICSBPOct-1IPF1AP-2 alpha
Genes (6): TRIM63 PDX1 IRF2 IRF9 IRF1 IRF8

Column: BMRI2015-757530.nxml--Top_1000
Genes (6): NR2F6 IRF8 TRIM63 IRF9 IRF1 RREB1

Column: BMRI2015-757530.nxml--Top_2000
Genes (6): IRF9 IRF7 IRF1 TRIM63 IRF2 IRF8

Column: BMRI2015-757530.nxml--Top_3000
Genes (6): IRF1 IRF8 TRIM63 NR2F6 IRF2 IRF9
